Gene lists read by software from the paper's tables and supplementary files (Rummagene). Names were converted to human gene symbols, whatever the organism studied; row order is not kept.

Genes (274): ABCA4, ABCC6, ABHD12, ACBD5, ACO2, ADAM9, ADAMTS18, ADGRA3, ADGRV1, ADIPOR1, AFG3L2, AGBL5, AHI1, AHR, AIPL1, ALMS1, ARHGEF18, ARL2BP, ARL3, ARL6, ARSG, ASRGL1, ATF6, ATXN7, BBIP1, BBS1, BBS10, BBS12, BBS2, BBS4, BBS5, BBS7, BBS9, BEST1, C1QTNF5, CA4, CABP4, CACNA1F, CACNA2D4, CAPN5, CC2D2A, CCT2, CDH23, CDH3, CDHR1, CEP164, CEP19, CEP250, CEP290, CEP78, CERKL, CFAP410, CFAP418, CFH, CHM, CIB2, CLCC1, CLN3, CLRN1, CNGA1, CNGA3, CNGB1, CNGB3, CNNM4, COL11A1, COL2A1, COL9A1, CRB1, CRX, CSPP1, CTNNA1, CWC27, CYP4V2, DHDDS, DHX38, DMD, DRAM2, DTHD1, DYNC2H1, DYNC2I2, EFEMP1, ELOVL1, ELOVL4, EMC1, ENSA, ESPN, EXOSC2, EYS, FAM161A, FLVCR1, FSCN2, FZD4, GDF6, GNAT1, GNAT2, GNB3, GNPTG, GPR179, GRK1, GRM6, GUCA1A, GUCA1B, GUCY2D, HARS1, HGSNAT, HK1, HMCN1, HMX1, IDH3B, IFT140, IFT172, IFT27, IFT38, IFT81, IMPDH1, IMPG1, IMPG2, INPP5E, INVS, IQCB1, ITM2B, JAG1, KCNJ13, KCNV2, KIAA1549, KIF11, KIF3B, KIZ, KLHL7, LAMA1, LCA5, LRAT, LRIT3, LRP5, LZTFL1, MAK, MAPKAPK3, MERTK, MFN2, MFRP, MFSD8, MIEF1, MKKS, MKS1, MT-ATP6, MTRFR, MTTP, MVK, MYO7A, NBAS, NDP, NEK2, NEUROD1, NMNAT1, NPHP1, NPHP3, NPHP4, NR2E3, NR2F1, NRL, NYX, OAT, OFD1, OPA1, OPA3, OPN1LW, OPN1MW, OPN1SW, OTX2, PANK2, PAX2, PCARE, PCDH15, PCYT1A, PDE6A, PDE6B, PDE6C, PDE6G, PDE6H, PDZD7, PEX1, PEX2, PEX7, PGK1, PHYH, PITPNM3, PLA2G5, PLK4, PNPLA6, POC1B, POC5, POMGNT1, PPT1, PRCD, PRDM13, PROM1, PROS1, PRPF3, PRPF31, PRPF4, PRPF6, PRPF8, PRPH2, PRPS1, RAB28, RAX2, RB1, RBP3, RBP4, RCBTB1, RD3, RDH11, RDH12, RDH5, REEP6, RGR, RGS9, RGS9BP, RHO, RIMS1, RLBP1, ROM1, RP1, RP1L1, RP2, RP9, RPE65, RPGR, RPGRIP1, RPGRIP1L, RS1, RTN4IP1, SAG, SAMD11, SDCCAG8, SEMA4A, SLC24A1, SLC25A46, SLC4A7, SLC7A14, SNRNP200, SPATA7, SPP2, TEAD1, TIMM8A, TIMP3, TMEM126A, TMEM216, TMEM237, TOPORS, TREX1, TRIM32, TRNT1, TRPM1, TSPAN12, TTC8, TTLL5, TTPA, TUB, TUBGCP4, TUBGCP6, TULP1, UNC119, USH1C, USH1G, USH2A, VCAN, WDPCP, WDR19, WFS1, WHRN, ZNF408, ZNF423, ZNF513
Column: 41598_2023_28429_MOESM2_ESM.xlsx-Table_S10-Unnamed_1
Caption: stage. Mouse RO were generated from the Nrl-GFP (C57BL/6 background) iPSC line26 following22,27 (Fig. **S1**)  Supplementary Tables

Paper: PMC9867755
